Gene lists read by software from the paper's tables and supplementary files (Rummagene). Names were converted to human gene symbols, whatever the organism studied; row order is not kept.

Genes (19): ATP6V1C2 DDIT4 FGD5 FNIP2 IRS1 LAMTOR3 LRP5 MIOS PIK3R3 PRKCG RPS6KA1 RPTOR RRAGA SGK1 SLC3A2 SLC7A5 TNF WNT7B WNT9A
Column: main.nxml--Gene_symbol
Caption: LAMTOR3, and FNIP2 were genes related to lysosomal regulation of mTOR by amino acids (**Table 4**)  The deregulated mTOR signaling genes obtained from the microarray analysisSGK1DDIT4WNT7BMIOS∗PRKCGSLC3A2∗PIK3R3FGD5ATP6V1C2∗SLC7A5∗LRP5RRAGA∗RPTORWNT9ARPS6KA1IRS1TNFLAMTOR3∗FNIP2∗

Paper: PMC7753913
